Source: Rummagene, which extracts columns of genes from supplementary tables. Genes are given as human symbols even where the study used another organism, and not in the table's order.

Genes (109): ACLY, ADPRM, ADSL, ADSS1, ADSS2, AGXT2, AHCYL2, ALG3, ALMS1, ANKEF1, ARHGAP11A, ATIC, BYSL, CABYR, CAD, CD70, CDC45, CENPF, DDX21, DHODH, DNPH1, DONSON, DPYD, DPYS, E2F1, ENTPD1, ENTPD2, ENTPD3, ENTPD4, ENTPD5, ENTPD6, ENTPD7, ENTPD8, GART, GDA, GMNN, GMPS, GPSM2, HDAC2, HLCS, HPRT1, IER3, IFRD2, ILF3, IMPDH1, IMPDH2, ITPA, KCNN4, MAS1L, MDC1, METAP1, MRTO4, NCAPD2, NFYA, NME1, NME2, NT5C, NT5C1A, NT5C1B, NT5C2, NT5C3A, NT5E, NT5M, NUDT1, NUDT15, NUDT16, NUDT18, NUDT5, NUDT9, NUP155, NUP205, NUP50, NUP88, ORC1, PADI3, PAICS, PFAS, PLEKHA8, PLGRKT, PLK4, PNP, POLA1, PPAT, PRPF38A, PRPS2, RAB6B, RRM1, RRM2, SAC3D1, SAMHD1, SAXO6, SEMA4B, SLC25A37, SLC30A10, SNRPA, SPEF2, SRPK1, TYMP, UCK2, UMPS, UPB1, UPP1, UPP2, UTP18, XDH, ZBTB5, ZIC2, ZNF490, ZNF706
Column: Table1.xlsx-Table_1-Gene_Symbol

Paper: PMC11750784
